Source: Rummagene, which extracts columns of genes from supplementary tables. Genes are given as human symbols even where the study used another organism, and not in the table's order.

Genes (6): ATG5 FLT3 BAP1 PRDX6 MAP1LC3A ASNS
Column: 12935_2024_Article_3494.nxml-Table_1-GENE_ID

Paper: PMC11382407
